Paper: PMC1865555
Source: Rummagene, which extracts columns of genes from supplementary tables. Genes are given as human symbols even where the study used another organism, and not in the table's order.

Column: 1471-2407-7-64.nxml--Gene_Symbol
Caption: genes involved in cell-adhesion, bone remodeling, cell-cycle and transcription are of particular interest (Table **4**)  GO and pathway annotation of genes and pathways altered in metastatic prostate cancerSPP1ANKHTF1P11TWIST2BMP4BMP7FN1HNTPCDHGC3MLLT4PKP4TYRO3THBS2PCDH18ITGB8COL8A2NINJ2THBS4ROBO2CNTN3CDH10PCDH7BOCLSAMPEFSCTGFPKP1PGM5DLG1TPX27-SepCLASP2RBBP6TERF1CDKN2DDNCH1EML4CDK2HRPT2BCL2E2F3VEGFGRLF1CHES1PYCARDZAKKLK10RGC32PPP3CBZMYND11MCCNBL1PTNMN1PDGFCDUSP1FOSBALOX15BARTBL1XR1FOXP1POLR2AZNF605RNPC2ZNF621ZNF395ZNF148HES6CBX4SFPQSOX4MORF4L2FOXM1HOXC6ZKSCAN1ADNPZNF281BRD8FLJ21616NCOA1ERCC8RLFMAML3MLL3ESR2JARID1AFOXO3ASP3NLKHIPK1---ZBTB7ASTAT2EYA4PNRC2SMAD3PSPC1KLF3ZBTB4ATF3KLF6VPS36ZNF537SOX2XAB2HTATIPEGR2KLF4BTG2NR4A1EGR3PER3DUSP8HSPA1A/HSPA1BMAP4K4SOS1GRB2MAP3K8NGFBPAK1FGF13DUSP2RRASFGFR2FOS
Genes (118): MAP3K20, PNRC2, POLR2A, SP3, FOS, MCC, ZNF395, SFPQ, FOXP1, BOC, LSAMP, ESR2, FGF13, TBL1XR1, EGR2, FN1, TWIST2, MN1, STAT2, PCDH18, EGR3, KAT5, TSHZ3, DUSP8, BTG2, FOXM1, NR4A1, VPS36, RBM39, ZNF605, THBS4, ARHGAP35, PER3, KLF6, CDH10, FGFR2, AR, EYA4, DYNC1H1, MAML3, ERCC8, RRAS, EFS, VEGFA, BMP7, PDGFC, RLF, HOXC6, E2F3, TYRO3, TPX2, PSPC1, ZBTB7A, CBX4, FOXN3, PKP1, PAK1, PCDH7, EML4, MORF4L2, ZNF281, COL8A2, DUSP2, NBL1, DLG1, PKP4, FOSB, KLK10, ZBTB4, PTN, ZMYND11, SMAD3, NINJ2, CDKN2D, THBS2, ZKSCAN1, ANKH, ZNF148, RGCC, FOXO3, KLF3, ROBO2, ALOX15B, NCOA1, AFDN, PYCARD, BCL2, PGM5, PPP3CB, DUSP1, KLF4, HES6, CCN2, GRB2, SOS1, NLK, ZNF621, CDK2, KMT2C, MAP4K4, CLASP2, NGF, ADNP, CDC73, ITGB8, HIPK1, XAB2, SOX4, SOX2, ATF3, MAP3K8, BRD8, CNTN3, PCDHGC3, TERF1, RBBP6, SPP1, BMP4

Column: 1471-2407-7-64-S2.xls-temp-Unnamed_1
Caption: a specific metastatic profile, the SAM differentially expressed gene list at a FDR of **2**  Additional file 2Comparison of median expression values of all samples from each metastatic patient with primary tumor expression values. After SAM analysis of the 25 metastatic and 64 primary tumors, genes whose median expression values differ at two in each metastatic patient compared to the median value of primary tumor samples were selected  Click here for file
Genes (263): VEGFA, ADD1, SRP19, SLC16A1, AGO2, HBE1, PIP4K2A, TPX2, WSB1, DCAF7, SOS1, WDFY1, SOX4, CBX5, PPP4R2, DDIT4, TTC3, RAB6B, S100A8, ZNF281, NGF, PICALM, ARHGAP35, POLR2A, GSK3B, MCMBP, ACTR1B, SNRPN, MIS18BP1, PDLIM5, TIPRL, TMSB10, TYRO3, ZNF638, CNTLN, CLDN5, P4HA1, SUMO1, ESR2, MSMO1, ANP32A, MARCHF3, SETBP1, KIDINS220, NFATC2IP, HPN, LYN, MORF4L2, ZNF395, EPB41, HIPK1, SP3, MAP3K8, ZFYVE16, ZBTB7A, AP2B1, MRPS28, FOXO3, DDX17, LRCH3, PRKAB2, TAOK1, KMT2E, AUTS2, CARD14, BPTF, HES6, NHLRC2, LIMD1, ACIN1, CELF1, EIF5, CCNL1, VCAN, RBBP5, GAPDH, TRIO, NKTR, KLHL28, SLC35B3, PCBP2, DAZAP1, SPP1, UBFD1, UBE2D3, BIRC6, SECISBP2, MYCBP2, TFCP2, KMT2C, MAML3, NFATC1, ZMYND8, SLC31A1, AFF1, HSPA6, AR, CDK2, NCK2, DYNC1H1, PPP2R5C, AFDN, FOXP1, HS6ST1, LGR4, KRIT1, HSPA1A, GET4, PRLR, GNMT, ADNP, PCDHGC3, NLK, HOXC6, DNAJC3, MPO, PRAP1, OSBP2, ATXN2, LMBR1, CAMSAP1, RASAL2, PABPC1, CBX4, TMEM131L, GPATCH2L, ERVW-1, GPR158, RPS6KC1, AIG1, DHODH, ORC6, PLXNA1, GRB2, SLC39A3, RPL37, UBE2H, RNPC3, MAGI1, TRIM50, DUSP8, YTHDF3, MAP4K4, ZNF652, GPR75, LSM14A, ATG4D, PDP1, BTNL9, NECAP2, MSI2, CPEB4, SMG1, AKAP8L, HBD, RALA, NCOA1, CSNK1G2, SFPQ, AKAP9, YEATS2, SLC7A5, ITPR1, EML4, PAICS, HBB, SASH1, RAB12, HNRNPM, FSCN1, G3BP1, CHORDC1, DIP2A, SMN1, BASP1, SRPK1, AGO4, UGT2B15, TSPAN5, FOLH1, ZNF148, CBLB, GPR180, KDM4C, SHPRH, DONSON, DXO, KMT5B, TERF1, H3C10, WNK1, FN1, E2F3, SERINC5, VCPIP1, ZNF621, RIOX2, FGFR1OP2, HSD17B12, LARP1, AZIN1, ACSS2, TGFBRAP1, TBL1XR1, U2SURP, TPD52, PKP4, BRD8, INTS8, BOD1L1, EP400, DENND11, CLASP2, THBS2, MTF2, GLO1, ADAM17, TRIM3, SEL1L, ERCC8, ZNF605, EIF1AX, NUB1, CDC73, GNL3L, UTRN, HSPE1, JPT1, CDK18, PDE3B, FBXO9, IBTK, PRB4, ABHD5, UBE2O, DAPK1, GALNT7, PLEKHA5, MTCH2, RLF, KBTBD2, STARD7, EEF1G, OGFR, BCL2, RBBP6, RBM39, PITPNB, MRRF, FOXM1, GOLT1A, ARHGAP1, TARS1, PAAF1, CPSF6, RIPK2, CDKN2D, DLG1, MYO5B, NOL8, FNBP4, FUS, ZKSCAN1

Column: 1471-2407-7-64-S2.xls-temp-Unnamed_10
Genes (279): PCOLCE2, FBXO2, ALKBH3, ZNF641, PODN, PI15, FAM107A, RNF180, TFIP11, NAGLU, ANKH, MEGF6, FHOD3, IQGAP2, GHDC, PER3, SMAD3, ACYP2, MCTP2, THBS4, SMPDL3B, TSPAN2, FAM135A, CEMIP, PPP1R14A, ARMCX1, ARHGAP27, ZCCHC3, ITIH5, UPK3A, PTGS2, SFRP1, FOSB, PNRC2, SCN7A, EIF3A, ROBO2, ZNF532, TSPAN15, EGR2, WFDC1, B3GALNT1, MICA, MXRA5, KIAA1191, ECHDC1, SYTL1, TREX1, PARM1, ATF3, SOX2, EGR3, MLLT10, LSAMP, EFS, TRIM29, PDPR, PRICKLE2, PRRX1, PYCARD, CACHD1, BOC, KLF4, SLMAP, MCC, PWWP2B, FOS, MTPAP, NSMCE4A, JAM3, KRT15, EIF3J, FBXO22, AKAP17A, PCDH7, KAT5, ARL5A, RRAS, ECRG4, ALDH7A1, BMP7, XAB2, TSHZ3, AMDHD2, MX1, EFEMP2, ERBB2, VPS36, KLF3, BCAS1, SYNGR4, MISP, SMOC2, GSTM5, PAMR1, PTN, PSPC1, NEXN, PDE5A, TRAPPC1, CAPS, MYG1, DNALI1, PTPRN2, IGFBP2, MAGED2, LIMS2, TM9SF1, CFL2, PPP1R12B, ACOX1, PMEPA1, CCN2, TNS1, CAV2, GSTT2, PSD3, NDFIP2, STAT2, PSD2, SSPN, FOXN3, MVK, B2M, RAB34, EYA4, DNAJC10, RASL12, BMP4, RGCC, LRMDA, CERKL, RPS27L, SELENOM, DYNC1I2, LFNG, MYLK, VSIG2, IDNK, KRT5, SERTM2, ISL1, NINJ2, EPHA3, PPP3CB, RRAD, SMTN, CD38, RNF10, ILDR1, VMA12, SLC20A2, SORBS1, CLCN7, HECW2, SLC30A4, PRPF40A, CNOT6L, SLC15A2, EVA1C, CNST, GSTA4, MOXD1, PDZRN4, KLK10, KLF6, MVB12B, CAB39L, CUEDC1, KCNN4, ZFP36, NECAB3, DDR2, EPHB6, CIMAP3, IPO9, FGFR2, RARRES1, TASOR2, TWIST2, ARHGEF10, GPX7, PDGFC, MAP3K20, SPATC1L, COL8A2, SFT2D3, SERPINB5, CDH10, OGN, CNTN3, SLC22A17, AMD1, FMOD, RBM24, PGM5, HSPB8, IRAG1, GSTO2, ALOX15B, TIGD2, ME3, TUBB6, WNT5B, FAM3B, CRISPLD2, LHPP, CIRBP, SYNPO2, BTG2, HSD17B14, AHI1, DPP4, RWDD2B, CTSO, CYBRD1, FUCA1, ANXA11, TRMT6, RNF152, AZGP1, NR2C2AP, SEMA3C, RAB23, ANTXR2, DEF6, ADIRF, UBD, TXNDC11, STARD13, NR4A1, RASSF4, RLN1, ZBTB4, ZMYND11, TNIP1, RAB4A, WFDC2, APCDD1, GLIS2, ASAP3, EPB41L5, DBNDD2, PKP1, AHNAK2, PCDH18, AXIN2, ASB2, NT5DC1, DUSP2, SCD5, PYGB, RAMP2, HEXA, MRGPRF, DUSP1, NBL1, MRPL45, B3GALNT2, POMT1, QTMAN, PIGT, ANO7, NEFH, BBOF1, PDE4B, FGF13, COL13A1, SWT1, PYROXD2, SORBS2, GOLM1, IER2, MN1, PAK1, INTS11, KLK11, DPH3, MAN2B2
